Paper: PMC10231643 (part 2 of 8)
Source: Rummagene, which extracts columns of genes from supplementary tables. Genes are given as human symbols even where the study used another organism, and not in the table's order.

Column: Table_5.XLSX-REGULATED_GENES-Unnamed_12
Caption: be regulated by transcriptional start site selection (Supplementary Table 2). Similarly, in temporal cortex (**Supplementary Table 5**)  Click here for additional data file
Genes (1457): A2M, AAK1, AASS, ABHD1, ABHD11, ABHD14B, ABHD2, ABL2, ACADS, ACADSB, ACAN, ACBD4, ACOT11, ACOT4, ACP2, ACSBG1, ACSF2, ACSS1, ACTR1B, ACY3, ADA2, ADAM19, ADAMTS13, ADAMTS2, ADAMTS4, ADAMTS9, ADAT2, ADCK1, ADGRL4, ADGRV1, ADHFE1, ADIRF, ADM, ADRA2B, ADSS1, AEBP1, AEN, AFAP1L1, AFF2, AFMID, AGA, AGO3, AGT, AHCTF1, AHSA1, AIF1, AJAP1, AK8, AK9, AKAP12, AKR1A1, AKR1C1, AKR1C2, AKR1C3, AKR7L, ALDH16A1, ALDH1A1, ALDH1L1, ALDH3A2, ALDH3B1, ALDH4A1, ALDH6A1, ALDH7A1, ALKBH6, ALOX5AP, AMDHD2, AMPD3, AMT, ANGPT2, ANKH, ANKMY1, ANKRD12, ANKRD36C, ANKRD37, ANKRD45, ANO2, ANO6, ANXA1, ANXA3, AOC2, AOC3, AP5S1, APC, APCDD1, APEH, APOBEC3G, APOM, APRT, AQP6, AR, ARG2, ARHGAP1, ARHGAP12, ARHGAP17, ARHGAP26, ARHGAP6, ARHGEF1, ARHGEF12, ARHGEF3, ARHGEF6, ARID5A, ARID5B, ARL16, ARMC12, ARMC2, ARMCX4, ARMH1, ARRDC1, ARSD, ARSI, ARSK, ARVCF, ASAP1, ASCL1, ASL, ASMTL, ATAD3A, ATAD3B, ATF1, ATF3, ATG2A, ATP10A, ATP10B, ATP11B, ATP13A4, ATP1B3, ATP9B, AZIN2, B3GALT2, B4GALNT1, B4GALT1, B9D1, BAG2, BAG3, BCAT1, BCKDHB, BCKDK, BCL2L12, BCL6, BEND6, BEND7, BEST4, BHLHA9, BIRC3, BLACAT1, BLM, BMAL1, BMP6, BMPR1B, BMPR2, BRD9, BRME1, BTBD16, BTBD17, C15orf62, C16orf46, C16orf86, C17orf113, C17orf67, C1orf122, C1orf159, C22orf23, C2CD2, C2CD4D, C2orf92, C4orf36, C5, C5AR1, C9orf40, CA14, CA4, CAB39, CABLES1, CACNA1I, CACYBP, CALB1, CALD1, CAMSAP2, CAPN13, CARNS1, CATSPERQ, CAVIN3, CBL, CCDC102B, CCDC117, CCDC122, CCDC126, CCDC149, CCDC181, CCDC191, CCDC24, CCDC57, CCDC6, CCDC62, CCDC69, CCDC71, CCDC77, CCDC78, CCN1, CCNA2, CCNE2, CCP110, CCR10, CCS, CCT5, CCT6B, CD109, CD163, CD24, CD274, CD38, CD44, CD93, CDCA3, CDH1, CDH19, CDH5, CDK5RAP3, CDK6, CDKN1A, CDKN2C, CDNF, CDPF1, CDT1, CDYL2, CEBPG, CECR2, CEMIP2, CEP126, CEP135, CEP192, CEP97, CERCAM, CERS6, CERT1, CES2, CES3, CES4A, CFAP410, CFAP53, CFAP70, CFAP74, CFAP96, CFP, CGN, CHADL, CHEK1, CHI3L1, CHID1, CHMP6, CHORDC1, CHRM1, CHRNA5, CHST15, CHTF18, CIP2A, CIRBP, CKAP2, CKMT2, CKS2, CLBA1, CLCN4, CLEC3B, CLIC1, CLMB, CLMN, CLMP, CLVS1, CMTM5, CNDP1, CNOT6L, CNP, CNST, COBL, COL20A1, COL28A1, COL4A5, COL7A1, COL9A3, COMMD4, COPE, COPS2, COPZ2, CORO1C, CORO6, COX4I2, CPNE6, CPS1, CPT2, CRACD, CRACR2B, CRB1, CREB1, CREB3L4, CRIP1, CRIP3, CRISPLD2, CRY1, CRYL1, CRYZ, CSRNP1, CST3, CTDSP1, CTHRC1, CTNNBIP1, CTSO, CTSV, CTXND1, CUEDC1, CX3CR1, CXCL12, CXCL8, CYB561D2, CYB5D2, CYB5R1, CYBC1, CYLD, CYP11A1, CYP2C8, CYP2D6, CYP39A1, CYP4F11, CYS1, DAAM2, DACH2, DACT2, DALRD3, DAP, DCST2, DDX28, DDX60, DEDD2, DEGS2, DENND5B, DENND6B, DGKE, DGKG, DHFR2, DHODH, DHRS11, DHRS12, DHX58, DISP3, DKK1, DLK2, DLL4, DMAC2L, DMBT1, DMGDH, DMKN, DNAH17, DNAH7, DNAJA1, DNAJA4, DNAJB1, DNAJB4, DNAJB6, DNAJC10, DNAJC5G, DNPH1, DOK3, DPH6, DPYS, DRC3, DRD4, DUS2, DUSP1, DUSP19, DYNC2LI1, DYNLRB2, DYRK1B, DYSF, ECHDC2, ECSCR, EEF2KMT, EEFSEC, EFCAB11, EFCAB6, EFEMP1, EFEMP2, EFHB, EFS, EIF2AK2, EIF5, ELF1, ELOVL2, ELOVL4, EMID1, EMP3, EMSY, ENAH, ENDOU, ENDOV, ENHO, ENOSF1, ENTPD2, EPCAM, EPCIP, EPHA10, EPHX2, ERBB2, ERLN, ERMARD, ERRFI1, ESYT3, ETNK1, ETNPPL, ETV4, EXD3, EXTL1, F2R, F3, FAAH, FAAP100, FADS1, FAH, FAHD2B, FAM117B, FAM135B, FAM151B, FAM167A, FAM167B, FAM169A, FAM178B, FAM181A, FAM227B, FAM43A, FAM43B, FAM78B, FANCC, FAT4, FAXDC2, FBP1, FBXO33, FBXO36, FBXO5, FBXW8, FCGR2A, FCGR2B, FECH, FFAR1, FGF22, FGFR1, FGFR1OP2, FGFR3, FGFR4, FGGY, FHDC1, FIGN, FIGNL2, FILIP1, FILIP1L, FJX1, FKBP4, FKBP5, FLACC1, FLT1, FLT3, FMN1, FMO4, FNDC3B, FNIP2, FOLH1, FOLR2, FOS, FOSL1, FOSL2, FOXD4, FPGS, FRA10AC1, FREM1, FUBP1, FUOM, FUS, FUT8, FUZ, FXR1, FXYD1, FXYD4, G2E3, G3BP1, G6PC3, GABPB1, GABRA5, GADD45A, GADD45B, GAL, GALE, GALK1, GALM, GALNT12, GALT, GAMT, GAN, GBP1, GCDH, GCNA, GDF15, GDPD2, GEM, GFPT2, GGACT, GGT5, GGTA1, GIMAP7, GIPR, GJA4, GJC2, GKAP1, GLB1L, GLB1L2, GLDN, GLI3, GLIPR2, GLIS3, GLMP, GLRA3, GOLGA3, GOLT1A, GPAM, GPC5, GPD1, GPNMB, GPR12, GPR143, GPR183, GPR22, GPR37L1, GPR52, GPR6, GPR62, GPRC5C, GPRIN3, GPT2, GPX3, GRB10, GREM2, GRIN2C, GRM2, GRM5, GSAP, GSS, GSTM5, GSTZ1, GTF2E2, GUCY1A2, H2AC25, H2BC12, H2BC26, H6PD, HAAO, HAP1, HBB, HDAC11, HECA, HEPH, HES5, HES6, HEXD, HEY2, HGSNAT, HIBCH, HILPDA, HINT2, HIPK1, HK2, HLA-F, HLTF, HMBOX1, HMGA1, HMGB3, HMGCL, HMGN2, HNRNPC, HNRNPH3, HOXD1, HPN, HRCT1, HSD11B2, HSD17B3, HSD17B7, HSD17B8, HSDL2, HSP90AA1, HSP90AB1, HSPA4, HSPA4L, HSPB1, HSPD1, HSPH1, HTR1B, HTR1E, HTR6, HVCN1, HYCC1, ICA1, ICAM2, ICAM3, ICAM5, IDH2, IDNK, IFI27, IFI27L2, IFI35, IFI44, IFI44L, IFRD1, IFT52, IGDCC3, IGF1R, IGFL4, IGSF6, IKBIP, IL10RA, IL11RA, IL15RA, IL3RA, ILRUN, IMPACT, INCA1, ING1, INHA, INKA1, INSM1, INTS14, INTU, IPO7, IQGAP1, IRAK2, IRAK3, IRF5, IRS1, IRS2, ISG15, ITGA10, ITGA8, ITGB8, ITPA, ITPKB, IZUMO4, JADE2, JHY, JMJD4, JMJD6, JMY, KBTBD12, KCNA5, KCND2, KCNE4, KCNG1, KCNH8, KCNJ8, KCTD15, KDM7A, KHDRBS3, KIAA0040, KIAA1755, KIAA1958, KIF11, KIF3C, KIF5A, KIF5B, KIF5C, KIRREL3, KLF5, KLF6, KLHDC9, KLHL13, KLHL18, KLHL21, KLHL29, KLHL35, KLRG1, KNTC1, KRABD3, KRT19, KRT81, L3MBTL4, LAMC1, LARP4, LATS2, LCN12, LCORL, LDB3, LDHD, LDLR, LFNG, LIMA1, LIMD1, LIMD2, LIMS2, LIN7A, LIN7B, LIN9, LIX1, LMF1, LMTK2, LONRF2, LONRF3, LPAR3, LPL, LRIF1, LRIG1, LRRC2, LRRC24, LRRC37A3, LRRC3B, LRRC43, LRRC51, LRRC61, LRRC75B, LSMEM1, LSR, LST1, LTB4R2, LYPLAL1, LYRM9, LYSMD3, MAFF, MAGEE2, MAL, MAMSTR, MAN1B1, MAP10, MAP2, MAP2K3, MAP3K13, MAP3K2, MAP3K7, MAP6D1, MARCHF3, MARCKSL1, MASP1, MATN3, MCCC2, MCF2L2, MCM2, MCM5, MCTP1, MDK, MECP2, MECR, MED29, MEGF11, MEGF6, METRN, METTL27, MFAP4, MFHAS1, MFSD8, MGARP, MGAT4C, MGMT, MIF4GD, MINDY2, MIPEP, MIS18BP1, MKLN1, MKNK2, MKRN2OS, MLC1, MLLT3, MMD2, MMP28, MNDA, MOB1A, MOG, MOSPD3, MPND, MPV17L, MPZL2, MRAP2, MRGPRF, MRI1, MROH8, MSANTD4, MSMO1, MSR1, MST1, MSTN, MT1A, MT2A, MTBP, MTHFD2, MTHFD2L, MTR, MTRF1L, MXRA8, MYBPH, MYCT1, MYH15, MYL3, MYL5, MYO10, MYO15B, MYO5A, NAA40, NAGLU, NALF2, NAMPT, NAPRT, NBPF1, NCAN, NCOA7, NDRG2, NDUFAF3, NEB, NEDD4, NEDD9, NEK3, NEK8, NENF, NES, NETO2, NEU4, NEURL2, NEXN, NFIC, NFIL3, NFKBIA, NGB, NGFR, NHLH1, NHLRC1, NHLRC2, NHLRC3, NHSL1, NICOL1, NINJ2, NIPAL4, NIT2, NKAPL, NKX3-1, NLRP1, NLRP3, NME9, NMRAL1, NOS3, NOXA1, NPB, NPC1L1, NPHP4, NPIPB15, NPTX2, NPY1R, NPY2R, NQO1, NR1D2, NR4A3, NRBP2, NRSN2, NSUN2, NT5C, NT5M, NUDT18, NUDT9, NUFIP2, NUP50, NUPR1, NYNRIN, OAS1, OAS3, OBSL1, ODAD3, OGFOD3, OGFRL1, OLFML3, OMD, OPALIN, OPLAH, OPRD1, OPRK1, ORAI3, OSGEP, OSGIN1, OTUD4, P2RY1, P2RY12, P2RY13, P3H2, P4HA1, P4HA2, PADI2, PAG1, PAK2, PALS1, PALS2, PAMR1, PANK1, PAOX, PAPLN, PAPOLA, PAWR, PBLD, PBXIP1, PCBD2, PCBP4, PCCB, PCDH18, PCED1B, PCK2, PCYOX1L, PDE4D, PDE4DIP, PDE6B, PDGFRA, PDIA6, PDS5A, PDXDC1, PDZD2, PDZD8, PDZRN4, PEBP4, PECAM1, PELI1, PELI2, PEX10, PEX11G, PEX16, PEX5L, PEX7, PGAP1, PGAP2, PGAP3, PHC3, PHF3, PHF6, PHKG1, PHLDB1, PI16, PIGBOS1, PIGL, PIH1D2, PIK3R3, PIM3, PIP5K1B, PIP5K1C, PJVK, PLA1A, PLAAT4, PLAC9, PLAUR, PLCB4, PLCH2, PLCXD1, PLD2, PLD4, PLEKHA3, PLEKHG3, PLEKHG4, PLEKHH1, PLEKHH2, PLEKHM3, PLIN2, PLLP, PLOD1, PLOD3, PLPP3, PLPPR1, PLS1, PLXNA2, PNLDC1, PNMT, PNPLA7, PNPT1, PNRC1, POGLUT2, POLD4, POLL, POP5, POPDC3, PPCDC, PPEF1, PPID, PPOX, PPP1R14A, PPP1R15A, PPP1R1B, PPP1R35, PPP1R3B, PPP1R9A, PPP4R3A, PPTC7, PRCD, PRELP, PREX2, PRICKLE2, PRKAB2, PRKG2, PRODH, PROM1, PRR15, PRR18, PRR22, PRR29, PRSS27, PRSS35, PRTFDC1, PSD4, PSKH1, PSMB10, PTAR1, PTEN, PTGDR2, PTGES3, PTGR1, PTGS2, PTN, PTP4A3, PTPN14, PTRH1, PTTG1, PURG, PWWP3B, PXDC1, PYCARD, PYCR2, PYCR3, PYDC1, PYGL, QARS1, QDPR, RAB20, RAB27A, RAB36, RAB39A, RAB3B, RAB8B, RAD9A, RALGPS2, RAMP2, RANBP2, RARRES1, RASAL1, RASL10A, RASL10B, RASSF5, RBBP5, RBM3, RBM48, RBMS2, RBP1, RC3H1, REEP6, REL, RELA, REM2, RERGL, REX1BD, REXO5, RFC3, RFLNB, RGS1, RGS11, RGS16, RGS2, RGS20, RGS9, RHBDL1, RHBDL2, RHCE, RHPN2, RIC8B, RIPOR3, RLBP1, RMI2, RMND5A, RNASE1, RNASEH2A, RNASEL, RNF112, RNF145, RNF152, RNF168, RNF169, RNF32, RNF43, RNF6, RNF8, ROBO3, ROGDI, RPS6KL1, RSAD1, RSAD2, RSPO3, RSPO4, RTN4R, RTP4, RUSF1, RYR3, S100A1, S100A10, S100A13, S100A6, SACK1D, SACK1H, SACS, SAMD10, SAMD4A, SAMD9L, SAPCD2, SARDH, SAT1, SATB2, SAXO5, SC5D, SCART1, SCNN1D, SCPEP1, SCRG1, SCRN2, SCUBE2, SDS, SECTM1, SELENBP1, SEMA3B, SEMA3C, SEMA3E, SEMA3F, SEMA3G, SEPTIN4, SERPINA3, SERPINA5, SERPINE1, SERPINF2, SERPINH1, SESN1, SESN2, SEZ6L, SFR1, SFXN2, SFXN5, SGPP2, SGSH, SH3PXD2B, SHISA3, SHISA9, SIK2, SINHCAF, SIPA1L2, SIRAL2, SIRT4, SLA, SLAIN2, SLC12A9, SLC13A3, SLC13A5, SLC15A2, SLC16A1, SLC16A11, SLC1A2, SLC24A1, SLC25A13, SLC25A34, SLC25A35, SLC25A45, SLC27A3, SLC2A10, SLC2A3, SLC30A4, SLC35B2, SLC35E3, SLC35F3, SLC35H1, SLC37A4, SLC38A2, SLC38A3, SLC38A5, SLC39A4, SLC44A2, SLC45A4, SLC48A1, SLC49A3, SLC49A4, SLC4A4, SLC67A1, SLC6A1, SLC6A11, SLC6A12, SLC7A1, SLC7A4, SLC8A1, SLC8B1, SLCO1A2, SLCO1C1, SLCO4A1, SLIT3, SLX4, SMG7, SMIM1, SMIM45, SMNDC1, SNORC, SNPH, SNRNP48, SNX16, SNX22, SNX4, SOAT1, SOCS7, SOD3, SORCS2, SOX17, SPAG8, SPART, SPATA25, SPATA2L, SPDYE18, SPIRE1, SPMIP6, SPON1, SPPL2B, SPR, SPRN, SPSB1, SQLE, SRBD1, SRD5A3, SREBF1, SRGN, SRPK1, SRR, SRSF10, SSH1, SSPN, ST6GALNAC1, STARD4, STING1, STIP1, STK33, STK38L, STKLD1, SUCLG2, SUGT1, SULT1A2, SUMF2, SURF1, SUV39H1, SVEP1, SYNC, SYNE4, SYNM, SYT15, TAF3, TANC2, TARBP1, TARDBP, TARS1, TASP1, TBC1D13, TBC1D8B, TBL3, TC2N, TCEA3, TCEAL9, TCN2, TCTA, TEAD2, TEAD4, TEKTIP1, TENT4B, TES, TFDP2, TFPI, TGFBI, THAP2, THBS3, THNSL2, THPO, TIAL1, TIFA, TIMP4, TINAGL1, TIRAP, TKFC, TKT, TLCD1, TLL2, TM4SF1, TM4SF18, TM7SF2, TMCC1, TMCO4, TMED4, TMEM125, TMEM128, TMEM129, TMEM134, TMEM168, TMEM175, TMEM196, TMEM223, TMEM235, TMEM255B, TMEM278, TMEM33, TMEM63A, TMEM81, TMEM88, TMEM8B, TMOD2, TMPRSS5, TMTC1, TMTC3, TNFAIP3, TNFRSF10A, TNFRSF10B, TNFRSF10D, TNFRSF12A, TNFSF10, TNPO1, TNRC6B, TNS1, TNS2, TOP1, TPBGL, TPCN2, TPPP3, TRAF1, TRAIP, TRAM1L1, TRAPPC6A, TRIM22, TRIM25, TRIM45, TRIM47, TRIM5, TRIM52, TRIM54, TRIP10, TRMT44, TRPC5, TRPM7, TRPT1, TRPV6, TSPAN15, TST, TTBK2, TTC12, TTC21A, TTC36, TTC8, TTLL9, TTYH1, TUBGCP4, TUBGCP5, TXLNG, TXNIP, TXNRD1, TYMS, TYW3, UACA, UBA7, UBALD2, UBXN7, UCP2, UEVLD, UGCG, UHRF2, UPP2, USF3, USH1C, USP31, USP40, VAT1L, VCAM1, VEGFA, VGF, VPREB3, VPS33B, VWA1, VWA3A, VWA5B2, WAC, WASL, WDR31, WDR33, WDR54, WDR90, WDR97, WIF1, WIPF3, WNT6, WNT7B, WWTR1, XAF1, XIAP, XPO1, XPO6, XRCC3, XRN1, XRRA1, YBX3, YIF1A, YOD1, ZBBX, ZBED3, ZBTB11, ZBTB16, ZBTB38, ZC2HC1C, ZC3H12A, ZC3H12C, ZC3H8, ZDHHC12, ZDHHC22, ZDHHC9, ZFAT, ZFP92, ZFR, ZFR2, ZFX, ZFYVE16, ZKSCAN3, ZMAT1, ZMYND12, ZMYND15, ZMYND8, ZNF121, ZNF135, ZNF141, ZNF226, ZNF24, ZNF317, ZNF334, ZNF385D, ZNF396, ZNF420, ZNF44, ZNF449, ZNF460, ZNF480, ZNF483, ZNF491, ZNF500, ZNF517, ZNF536, ZNF565, ZNF596, ZNF615, ZNF638, ZNF652, ZNF662, ZNF717, ZNF770, ZNF783, ZNF784, ZNF789, ZNF808, ZNF845, ZNF852, ZNG1F, ZP3, ZRANB3, ZSCAN1, ZSCAN16, ZSCAN31

Column: Table_5.XLSX-PATHWAY_ANALYSIS_REACTOME-Unnamed_3
Caption: be regulated by transcriptional start site selection (Supplementary Table 2). Similarly, in temporal cortex (**Supplementary Table 5**)  Click here for additional data file
Genes (501): A2M, AASS, ABHD14B, ACADS, ACADSB, ACAN, ACBD4, ACOT11, ACOT4, ACSBG1, ACSF2, ACSS1, ACY3, ADAM19, ADAMTS13, ADAMTS2, ADAMTS4, ADAMTS9, ADAT2, ADRA2B, ADSS1, AFMID, AGO3, AK8, AK9, AKR1A1, AKR1C1, AKR1C2, AKR1C3, AKR7L, ALDH1A1, ALDH1L1, ALDH3A2, ALDH3B1, ALDH4A1, ALDH6A1, ALDH7A1, ALOX5AP, AMDHD2, AMPD3, AMT, ANXA1, AOC2, AOC3, APC, APOBEC3G, APOM, APRT, AR, ARG2, ARHGAP1, ARHGAP12, ARHGAP17, ARHGAP26, ARHGAP6, ARHGEF12, ARHGEF3, ARHGEF6, ARSD, ARSI, ARSK, ASL, ATF1, ATP10A, ATP10B, ATP11B, ATP13A4, ATP1B3, ATP9B, AZIN2, B4GALNT1, B4GALT1, BAG2, BAG3, BCAT1, BCKDHB, BCKDK, BCL6, BIRC3, BLM, BMAL1, BMPR1B, BMPR2, C5, CA4, CAPN13, CARNS1, CBL, CCNA2, CCNE2, CCS, CD163, CD38, CD44, CDH1, CDH5, CDK6, CDKN1A, CDKN2C, CDT1, CERS6, CERT1, CES2, CES3, CFP, CGN, CHEK1, CHMP6, CHRM1, CHST15, CKMT2, CNOT6L, COL20A1, COL28A1, COL4A5, COL7A1, COL9A3, CPS1, CPT2, CREB1, CRY1, CRYL1, CTNNBIP1, CTSV, CXCL12, CXCL8, CYB5R1, CYLD, CYP11A1, CYP2C8, CYP39A1, CYP4F11, DEGS2, DHFR2, DHODH, DMGDH, DNAJA1, DNAJA4, DNAJB1, DNAJB6, DNPH1, DPYS, DRD4, DUS2, EEFSEC, EFEMP1, EFEMP2, EIF2AK2, ELOVL2, ELOVL4, ENTPD2, EPHX2, ERBB2, ESYT3, ETV4, F3, FAAH, FADS1, FAH, FANCC, FBP1, FBXO5, FCGR2A, FGF22, FGFR1, FGFR3, FGFR4, FKBP4, FLT1, FLT3, FOLH1, FOLR2, FOS, FPGS, FUOM, FXYD1, FXYD4, G6PC3, GADD45A, GALE, GALK1, GALNT12, GALT, GAMT, GBP1, GCDH, GFPT2, GGT5, GLB1L, GLI3, GPAM, GPC5, GPD1, GPR143, GPT2, GPX3, GRB10, GREM2, GSS, GSTM5, GSTZ1, GUCY1A2, H2BC12, H2BC26, H2BC5, HAAO, HBB, HEPH, HEY2, HGSNAT, HIBCH, HIPK1, HK2, HLA-DRB1, HLA-F, HMGA1, HMGCL, HNRNPC, HPN, HSD11B2, HSD17B3, HSD17B7, HSD17B8, HSP90AA1, HSP90AB1, HSPA4, HSPA4L, HSPB1, HSPH1, HTR1B, HTR1E, HTR6, ICAM2, ICAM3, ICAM5, IFI27, IFI35, IGF1R, IL10RA, IL11RA, IL15RA, IL3RA, IRAK2, IRAK3, IRF5, IRS1, IRS2, ISG15, ITGA10, ITGA8, ITGB8, ITPA, ITPKB, JMY, KIF5A, KIF5B, KIF5C, LAMC1, LATS2, LCN12, LDLR, LFNG, LIMD1, LIN7B, LIN9, LPL, LSR, MAN1B1, MAP2K3, MAP3K7, MASP1, MATN3, MCCC2, MCM2, MCM5, MECR, MFAP4, MOB1A, MRI1, MSMO1, MSR1, MST1, MT1A, MT2A, MTHFD2, MTHFD2L, MTR, MYO10, MYO5A, NAGLU, NAMPT, NAPRT, NCAN, NEDD4, NEU4, NFIL3, NFKBIA, NGFR, NHLRC1, NLRP3, NMRAL1, NOS3, NPHP4, NQO1, NR4A3, NSUN2, NT5C, NT5M, NUDT18, NUDT9, NUP50, OAS1, OAS3, OMD, OPLAH, OPRD1, OPRK1, OSGEP, P2RY1, P2RY12, P2RY13, P3H2, P4HA1, P4HA2, PAK2, PANK1, PAOX, PCBP4, PCCB, PCK2, PDGFRA, PECAM1, PELI1, PELI2, PEX10, PEX7, PGAP1, PHC3, PHKG1, PIP5K1B, PIP5K1C, PLAUR, PLCB4, PLCH2, PLD2, PLD4, PLEKHA3, PLOD1, PLOD3, PLPP3, PLXNA2, PNMT, POLD4, POLL, PPCDC, PPID, PPP1R15A, PRELP, PREX2, PRKAB2, PRKG2, PRODH, PSMB10, PTEN, PTGES3, PTGR1, PTGS2, PTPN14, PYCARD, PYCR2, PYCR3, PYGL, QDPR, RAB20, RAB27A, RAB36, RAB39A, RAB3B, RAB8B, RANBP2, RBBP5, RBP1, RELA, RFC3, RHPN2, RMI2, RNASEL, RNF168, RNF8, RSAD2, RTN4R, S100A1, S100A10, SARDH, SAT1, SATB2, SC5D, SCUBE2, SDS, SEMA3E, SERPINE1, SERPINF2, SERPINH1, SESN1, SESN2, SGPP2, SGSH, SLC13A3, SLC13A5, SLC15A2, SLC16A1, SLC1A2, SLC24A1, SLC25A13, SLC27A3, SLC2A10, SLC2A3, SLC35B2, SLC37A4, SLC38A2, SLC38A3, SLC38A5, SLC39A14, SLC39A4, SLC44A2, SLC4A4, SLC67A1, SLC6A1, SLC6A11, SLC6A12, SLC7A1, SLC8A1, SLC8B1, SLCO1A2, SLCO1C1, SLCO4A1, SLX4, SOAT1, SOD3, SOX17, SPON1, SPPL2B, SPR, SQLE, SRD5A3, SREBF1, SRR, ST6GALNAC1, STARD4, STIP1, SUGT1, SULT1A2, SUMF2, SURF1, TAF3, TCN2, TEAD2, TEAD4, TFDP2, TFPI, TIRAP, TKFC, TKT, TLL2, TM7SF2, TNFAIP3, TNFRSF10A, TNFRSF10B, TNFRSF10D, TNFRSF12A, TNFSF10, TNRC6B, TOP1, TRAF1, TRIM22, TRIM25, TRIM45, TRIM5, TRIP10, TRMT44, TST, TXNIP, TXNRD1, TYMS, TYW3, UBA7, UGCG, UHRF2, UPP2, VCAM1, VEGFA, WASL, WIPF3, WWTR1, XAF1, XIAP, XPO1, XRCC3, YOD1, ZFYVE16, ZNF420

Column: Table_5.XLSX-PATHWAY_ANALYSIS_PANTHER-Unnamed_3
Caption: be regulated by transcriptional start site selection (Supplementary Table 2). Similarly, in temporal cortex (**Supplementary Table 5**)  Click here for additional data file
Genes (137): ADRA2B, ALDH16A1, ALDH1A1, ALDH1L1, ALDH3A2, ALDH4A1, ALDH7A1, ANGPT2, AOC2, AOC3, APC, APRT, ARHGAP1, ARHGAP12, ARHGAP26, ARHGAP6, ASAP1, ASL, ATF1, ATF3, BAG3, BIRC3, BMAL1, BMP6, BMPR1B, BMPR2, CCNA2, CD38, CDH1, CDKN1A, CHRM1, COL20A1, COL4A5, COL9A3, CPS1, CREB1, CREB3L4, CRY1, CXCL8, DHFR2, DLL4, DMBT1, DOK3, DRD4, DUSP1, DUSP19, EIF2AK2, ELF1, F2R, F3, FECH, FGFR1, FOS, FOSL1, FPGS, GADD45A, GADD45B, GALE, GALK1, GALT, GDF15, GRM2, GRM5, GUCY1A2, HK2, HSD17B3, HSD17B7, HSPB1, HTR1B, HTR1E, HTR6, IGF1R, IL10RA, IL11RA, IL15RA, IL3RA, IRAK3, IRS1, IRS2, ITGA10, ITGA8, ITGB8, LAMC1, LIMS2, LPL, MAP2K3, MAP3K2, MAP3K7, MKNK2, MOB1A, MSTN, MTHFD2, MTR, NFKBIA, NOS3, OPRD1, OPRK1, PAK2, PDGFRA, PHKG1, PLA1A, PLAUR, PLCB4, PLD2, PPOX, PRKG2, PRTFDC1, PTEN, PTGS2, PYGL, REL, RELA, RGS1, RGS11, RGS16, RGS2, RGS9, RSAD1, RYR3, SERPINE1, SERPINF2, SOAT1, TFPI, TIRAP, TKT, TLL2, TNFAIP3, TNFRSF10A, TNFRSF10B, TNFRSF10D, TNFSF10, TPCN2, TYMS, VEGFA, WNT7B, XIAP, ZFYVE16

Column: Table_5.XLSX-PATHWAY_ANALYSIS_WIKI-Unnamed_3
Caption: be regulated by transcriptional start site selection (Supplementary Table 2). Similarly, in temporal cortex (**Supplementary Table 5**)  Click here for additional data file
Genes (428): AASS, ABHD2, ABL2, ACADS, ACAN, ACSF2, ACSS1, ADAM19, ADAMTS4, ADAMTS9, ADHFE1, ADM, ADRA2B, AEN, AFMID, AGT, AHCTF1, AHSA1, AIF1, AKR1A1, AKR1C1, AKR1C2, AKR1C3, ALDH1A1, ALDH1L1, ALDH4A1, ALDH7A1, ALOX5AP, AMT, ANGPT2, ANXA1, ANXA3, AOC3, APC, APOBEC3G, AR, ARG2, ARHGEF6, ARID5B, ASAP1, ASCL1, ASL, ATF1, ATF3, B3GALT2, B4GALNT1, B4GALT1, BAG3, BCAT1, BCL6, BIRC3, BLM, BMAL1, BMP6, BMPR1B, BMPR2, C5, C5AR1, CAB39, CACYBP, CALD1, CAVIN3, CBL, CCDC6, CCN1, CCNA2, CCNE2, CCP110, CCS, CD44, CDH1, CDH19, CDH5, CDK6, CDKN1A, CDKN2C, CDT1, CERS6, CERT1, CES2, CES3, CES4A, CHEK1, CHRM1, CHTF18, CKS2, CLIC1, CNP, COL4A5, COL9A3, CPS1, CPT2, CREB1, CREB3L4, CRY1, CST3, CTNNBIP1, CTSV, CXCL12, CXCL8, CXCR4, CYLD, CYP11A1, CYP2C8, DEGS2, DHFR2, DHODH, DHX58, DKK1, DLL4, DMGDH, DNAJA1, DNAJB1, DNAJB4, DPYS, DRD4, DUSP1, EEFSEC, EFCAB6, EIF2AK2, ELOVL2, ELOVL4, EMSY, ENAH, EPHX2, ERBB2, ERRFI1, ETNK1, F2R, F3, FADS1, FAH, FBP1, FCGR2A, FECH, FGF22, FGFR1, FGFR3, FGFR4, FILIP1, FJX1, FKBP4, FLT1, FLT3, FOLH1, FOS, FOSL1, FOSL2, FPGS, FUS, FUT8, FXR1, G6PC3, GABPB1, GADD45A, GADD45B, GAMT, GCDH, GGT5, GJA4, GLI3, GPAM, GPT2, GPX3, GRB10, GRIN2C, GSS, GSTM5, GUCY1A2, H6PD, HAAO, HBB, HES5, HEY2, HIBCH, HIPK1, HK2, HLA-DRB1, HLA-F, HLTF, HMBOX1, HMGA1, HMGCL, HSD11B2, HSD17B3, HSD17B7, HSP90AA1, HSP90AB1, HSPB1, HSPD1, HTR1B, HTR1E, HTR6, ICAM2, ICAM3, IDH2, IFRD1, IGF1R, IKBIP, IL15RA, IL3RA, ING1, INHA, IQGAP1, IRAK2, IRAK3, IRF5, IRS1, IRS2, ISG15, ITGA10, ITGA8, ITGB8, KCND2, KIF5B, KLF5, KLF6, LAMC1, LATS2, LDHD, LDLR, LIMD1, LPAR3, LPL, MAFF, MAP2K3, MAP3K13, MAP3K2, MAP3K7, MASP1, MCM2, MCM5, MECP2, MKNK2, MOB1A, MOG, MSMO1, MSR1, MST1, MSTN, MT1A, MT2A, MTHFD2, MTHFD2L, MTR, MYL3, MYL5, NAGLU, NAMPT, NAPRT, NCAN, NCOA7, NEB, NEDD4, NEDD9, NEK3, NEXN, NFIL3, NFKBIA, NGFR, NLRP3, NOS3, NOXA1, NPY2R, NQO1, NR1D2, NR4A3, NT5C, OAS1, OPLAH, OPRK1, P4HA2, PAK2, PBXIP1, PCK2, PDE4D, PDGFRA, PDIA6, PELI1, PELI2, PHF6, PIP5K1B, PIP5K1C, PLA1A, PLAUR, PLCB4, PLD2, PLIN2, PLOD3, PLPP3, PLXNA2, PNMT, POLD4, PPID, PPOX, PPP1R14A, PPP4R3A, PREX2, PRKAB2, PRKG2, PTEN, PTGES3, PTGR1, PTGS2, PTPN14, PTTG1, PYCARD, PYCR3, PYGL, RAMP2, RASAL1, RASSF5, RBP1, REL, RELA, RFC3, RGS1, RGS11, RGS16, RGS2, RGS20, RGS9, RNASEH2A, RNASEL, RNF168, RNF6, RNF8, RTN4R, RYR3, S100A10, S100A6, SARDH, SAT1, SATB2, SC5D, SCUBE2, SDS, SELENBP1, SEPTIN4, SERPINA3, SERPINA5, SERPINE1, SERPINF2, SERPINH1, SESN1, SESN2, SGPP2, SLC16A1, SLC25A13, SLC2A10, SLC2A3, SLC30A4, SLC38A2, SLC39A14, SLC39A4, SLC6A1, SLC6A11, SLC7A1, SLC8A1, SLCO1C1, SLIT3, SOAT1, SOCS7, SOD3, SOX17, SPIRE1, SPON1, SQLE, SREBF1, SRGN, SRPK1, SSH1, SSPN, STING1, STIP1, STK38L, SUGT1, SUV39H1, TARDBP, TCN2, TEAD2, TEAD4, TFDP2, TFPI, THBS3, TIFA, TIRAP, TKFC, TKT, TM7SF2, TNFAIP3, TNFRSF10A, TNFRSF10B, TNFRSF10D, TNFRSF12A, TNFSF10, TOP1, TPCN2, TRAF1, TRIM22, TRIM25, TRIM5, TRIP10, TRPM7, TXNIP, TXNRD1, TYMS, UCP2, UGCG, UPP2, VCAM1, VEGFA, WASL, WIF1, WNT6, WNT7B, WWTR1, XAF1, XIAP, XRCC3, YBX3, ZBTB16, ZC3H12A, ZFR, ZFX, ZFYVE16, ZMYND8, ZP3

Column: Table_5.XLSX-GO_ANALYSIS-Unnamed_4
Caption: be regulated by transcriptional start site selection (Supplementary Table 2). Similarly, in temporal cortex (**Supplementary Table 5**)  Click here for additional data file
Genes (1060): A2M, AAK1, AASS, ABHD1, ABHD14B, ABHD2, ABL2, ACADS, ACADSB, ACAN, ACBD4, ACOT11, ACOT4, ACP2, ACSBG1, ACSF2, ACSS1, ACTR1B, ACY3, ADA2, ADAM19, ADAMTS13, ADAMTS2, ADAMTS4, ADAMTS9, ADAT2, ADCK1, ADGRL4, ADGRV1, ADHFE1, ADIRF, ADM, ADRA2B, ADSS1, AEBP1, AEN, AFAP1L1, AFMID, AGA, AGO3, AGT, AHCTF1, AHSA1, AIF1, AJAP1, AK9, AKAP12, AKR1A1, AKR1C1, AKR1C2, AKR1C3, AKR7L, ALDH16A1, ALDH1A1, ALDH1L1, ALDH3A2, ALDH3B1, ALDH4A1, ALDH6A1, ALDH7A1, ALKBH6, ALOX5AP, AMDHD2, AMPD3, AMT, ANGPT2, ANKH, ANO2, ANO6, ANXA1, ANXA3, AOC2, AOC3, APC, APOBEC3G, APOM, APRT, AQP6, AR, ARG2, ARHGAP1, ARHGAP12, ARHGAP17, ARHGAP26, ARHGAP6, ARHGEF12, ARHGEF6, ARID5A, ARID5B, ARRDC1, ARVCF, ASAP1, ASCL1, ASL, ATAD3A, ATAD3B, ATF1, ATF3, ATG2A, ATP10A, ATP10B, ATP11B, ATP1B3, ATP9B, AZIN2, B3GALT2, B4GALNT1, B4GALT1, B9D1, BAG2, BAG3, BCAT1, BCKDHB, BCKDK, BCL2L12, BCL6, BEND6, BEST4, BIRC3, BLM, BMAL1, BMP6, BMPR1B, BMPR2, BRD9, BTBD17, C15orf62, C5, C5AR1, CA14, CA4, CAB39, CACNA1I, CACYBP, CALB1, CALD1, CAMSAP2, CARNS1, CAVIN3, CBL, CCDC181, CCDC24, CCDC6, CCDC62, CCDC69, CCDC71, CCDC78, CCN1, CCNA2, CCNE2, CCP110, CCS, CCT5, CCT6B, CD109, CD163, CD24, CD274, CD38, CD44, CD93, CDH1, CDH19, CDH5, CDK5RAP3, CDK6, CDKN1A, CDKN2C, CDT1, CDYL2, CEBPG, CEMIP2, CEP126, CEP135, CEP192, CEP97, CERCAM, CERT1, CES2, CES3, CES4A, CFAP410, CFP, CGN, CHADL, CHEK1, CHI3L1, CHID1, CHMP6, CHORDC1, CHRM1, CHRNA5, CHST15, CHTF18, CIRBP, CKAP2, CKMT2, CKS2, CLCN4, CLEC3B, CLIC1, CLMN, CLMP, CNOT6L, CNP, CNST, COBL, COL20A1, COL28A1, COL4A5, COL7A1, COL9A3, COPS2, CORO1C, COX4I2, CPNE6, CPS1, CPT2, CRACR2B, CREB1, CREB3L4, CRIP1, CRISPLD2, CRY1, CRYL1, CRYZ, CSRNP1, CST3, CTDSP1, CTHRC1, CTNNBIP1, CTSV, CX3CR1, CXCL12, CXCL8, CXCR4, CYB561D2, CYB5D2, CYB5R1, CYLD, CYP11A1, CYP2C8, CYP2D7, CYP39A1, CYP4F11, DAAM2, DACT2, DALRD3, DAP, DDX28, DDX60, DEDD2, DEGS2, DGKE, DGKG, DHFR2, DHODH, DHRS11, DHX58, DISP3, DKK1, DLK2, DLL4, DMBT1, DMGDH, DNAH17, DNAH7, DNAJA1, DNAJA4, DNAJB1, DNAJB4, DNAJB6, DNAJC10, DNPH1, DOK3, DPH6, DPYS, DRD4, DUS2, DUSP1, DUSP19, DYNC2LI1, DYNLRB2, DYRK1B, DYSF, ECHDC2, ECSCR, EFCAB11, EFEMP1, EFEMP2, EFS, EIF2AK2, ELF1, ELOVL2, ELOVL4, EMID1, ENAH, ENDOU, ENDOV, ENHO, ENOSF1, ENTPD2, EPCAM, EPHA10, EPHX2, ERBB2, ERRFI1, ESYT3, ETNPPL, ETV4, EXTL1, F2R, F3, FAAH, FADS1, FAH, FANCC, FAT4, FAXDC2, FBP1, FBXO5, FBXW8, FCGR2A, FCGR2B, FECH, FFAR1, FGF22, FGFR1, FGFR1OP2, FGFR3, FGFR4, FGGY, FHDC1, FIGN, FIGNL2, FILIP1, FKBP4, FLT1, FLT3, FMN1, FMO4, FNIP2, FOLH1, FOLR2, FOS, FOSL1, FOSL2, FPGS, FREM1, FUOM, FUS, FUT8, FUZ, FXR1, FXYD1, FXYD4, G3BP1, G6PC3, GABPB1, GABRA5, GADD45A, GADD45B, GAL, GALE, GALK1, GALM, GALT, GAMT, GBP1, GCDH, GDF15, GDPD2, GEM, GFPT2, GGACT, GGT5, GIMAP7, GIPR, GJA4, GJC2, GKAP1, GLDN, GLI3, GLIPR2, GLRA3, GOLGA3, GPAM, GPC5, GPD1, GPNMB, GPR12, GPR143, GPR183, GPR37L1, GPR52, GPRC5C, GPT2, GPX3, GRB10, GREM2, GRIN2C, GRM2, GRM5, GSS, GSTM5, GSTZ1, GTF2E2, GUCY1A2, H2AC25, H6PD, HAAO, HAP1, HBB, HDAC11, HECA, HEPH, HES5, HES6, HEY2, HGSNAT, HIBCH, HILPDA, HINT2, HIPK1, HK2, HLA-DRB1, HLA-F, HLTF, HMBOX1, HMGA1, HMGB3, HMGCL, HNRNPC, HOXD1, HPN, HSD11B2, HSD17B3, HSD17B7, HSD17B8, HSDL2, HSP90AA1, HSP90AB1, HSPA4, HSPA4L, HSPB1, HSPD1, HSPH1, HTR1B, HTR1E, HTR6, HVCN1, HYCC1, ICA1, ICAM2, ICAM3, ICAM5, IDH2, IDNK, IFI27, IFI35, IFI44, IFI44L, IFRD1, IFT52, IGF1R, IKBIP, IL10RA, IL11RA, IL3RA, ILRUN, IMPACT, INCA1, ING1, INHA, INKA1, INSM1, INTU, IPO7, IQGAP1, IRAK2, IRAK3, IRF5, IRS1, IRS2, ISG15, ITGA10, ITGA8, ITGB8, ITPA, ITPKB, JHY, JMJD6, JMY, KCNA5, KCND2, KCNE4, KCNG1, KCNH8, KCNJ8, KDM7A, KHDRBS3, KIF11, KIF3C, KIF5A, KIF5B, KIF5C, KIRREL3, KLF5, KLF6, KLHDC9, KLHL21, KLRG1, KNTC1, KRT19, LAMC1, LARP4, LATS2, LCN12, LDB3, LDHD, LDLR, LFNG, LIMA1, LIMD1, LIMS2, LIN7A, LIN7B, LIN9, LMF1, LMTK2, LPAR3, LPL, LRIF1, LRTOMT, LSR, LST1, LTB4R2, LYPLAL1, MAFF, MAL, MAN1B1, MAP10, MAP2, MAP2K3, MAP3K13, MAP3K2, MAP3K7, MAP6D1, MARCKSL1, MASP1, MATN3, MCCC2, MCM2, MCM5, MCTP1, MDK, MECP2, MECR, METRN, MFAP4, MFHAS1, MGARP, MGMT, MINDY2, MIPEP, MKLN1, MKNK2, MLC1, MLLT3, MMP28, MNDA, MOB1A, MOG, MPV17L, MRAP2, MRI1, MRPL55, MSMO1, MSR1, MST1, MSTN, MT1A, MT2A, MTBP, MTHFD2, MTHFD2L, MTR, MTRF1L, MYBPH, MYH15, MYL3, MYL5, MYO10, MYO15B, MYO5A, NAGLU, NALF2, NAMPT, NAPRT, NCAN, NCOA7, NDRG2, NEB, NEDD4, NEDD9, NEK3, NEK8, NENF, NES, NETO2, NEU4, NEXN, NFIC, NFIL3, NFKBIA, NGB, NGFR, NHLH1, NHLRC1, NHLRC2, NHLRC3, NINJ2, NIT2, NKX3-1, NLRP3, NME9, NOS3, NOXA1, NPC1L1, NPHP4, NPTX2, NPY1R, NPY2R, NQO1, NR1D2, NR4A3, NRBP2, NRSN2, NSUN2, NT5C, NT5M, NUDT18, NUDT9, NUFIP2, NUP50, NUPR1, OAS1, OAS3, OBSL1, ODAD3, OGFOD3, OMD, OPLAH, OPRD1, OPRK1, OSGIN1, OTUD4, P2RY1, P2RY12, P3H2, P4HA1, P4HA2, PADI2, PAG1, PAK2, PALS1, PANK1, PAOX, PAPLN, PAPOLA, PAWR, PBLD, PBXIP1, PCBD2, PCBP4, PCCB, PCK2, PCYOX1L, PDE4D, PDE6B, PDGFRA, PDIA6, PDS5A, PDZD8, PECAM1, PELI1, PELI2, PEX10, PEX11G, PEX16, PEX5L, PEX7, PGAP1, PHC3, PHF6, PHKG1, PHLDB1, PI16, PIGL, PIM3, PIP5K1B, PIP5K1C, PJVK, PLA1A, PLAAT4, PLAUR, PLCB4, PLCH2, PLD2, PLD4, PLEKHA3, PLEKHH2, PLIN2, PLLP, PLOD1, PLOD3, PLPP3, PLPPR1, PLS1, PLXNA2, PNLDC1, PNPLA7, PNPT1, POGLUT2, POLD4, POLL, POPDC3, PPCDC, PPEF1, PPID, PPOX, PPP1R14A, PPP1R15A, PPP1R1B, PPP1R35, PPP1R3B, PPP1R9A, PRELP, PREX2, PRICKLE2, PRKAB2, PRKG2, PRODH, PROM1, PRSS27, PRTFDC1, PSD4, PSKH1, PSMB10, PTEN, PTGDR2, PTGES3, PTGR1, PTGS2, PTN, PTP4A3, PTPN14, PTRH1, PTTG1, PURG, PYCARD, PYCR2, PYCR3, PYDC1, PYGL, QDPR, RAB20, RAB27A, RAB39A, RAB3B, RAB8B, RAMP2, RANBP2, RASAL1, RASL10B, RASSF5, RBBP5, RBM3, RBMS2, RBP1, RC3H1, REEP6, REL, RELA, REM2, RFC3, RFLNB, RGS1, RGS11, RGS16, RGS2, RGS20, RGS9, RHCE, RIC8B, RLBP1, RMI2, RNASE1, RNASEL, RNF112, RNF152, RNF168, RNF169, RNF6, RNF8, ROBO3, ROGDI, RPS6KL1, RSAD1, RSAD2, RSPO3, RSPO4, RTN4R, RTP4, RYR3, S100A1, S100A10, S100A13, S100A6, SACK1D, SACK1H, SACS, SAMD4A, SAPCD2, SARDH, SAT1, SATB2, SC5D, SCNN1D, SCPEP1, SDS, SECTM1, SELENBP1, SEMA3B, SEMA3C, SEMA3E, SEMA3F, SEMA3G, SEPTIN4, SERPINA3, SERPINA5, SERPINE1, SERPINF2, SERPINH1, SESN1, SESN2, SEZ6L, SFR1, SFXN5, SGSH, SH3PXD2B, SHISA9, SIK2, SINHCAF, SIPA1L2, SIRT4, SLA, SLAIN2, SLC12A9, SLC13A3, SLC13A5, SLC15A2, SLC16A1, SLC16A11, SLC1A2, SLC24A1, SLC25A13, SLC25A34, SLC25A45, SLC27A3, SLC2A10, SLC2A3, SLC30A4, SLC35B2, SLC35F3, SLC35H1, SLC37A4, SLC38A2, SLC38A3, SLC38A5, SLC39A14, SLC39A4, SLC44A2, SLC45A4, SLC48A1, SLC4A4, SLC67A1, SLC6A1, SLC6A11, SLC6A12, SLC7A1, SLC7A4, SLC8A1, SLC8B1, SLCO1A2, SLCO1C1, SLCO4A1, SLIT3, SLX4, SMG7, SMNDC1, SNORC, SNPH, SNX16, SNX4, SOAT1, SOCS7, SOD3, SOX17, SPAG8, SPART, SPIRE1, SPMIP6, SPON1, SPPL2B, SPR, SPRN, SPSB1, SQLE, SRD5A3, SREBF1, SRGN, SRPK1, SRR, SRSF10, SSH1, SSPN, ST6GALNAC1, STARD4, STING1, STIP1, STK33, STK38L, STKLD1, SUCLG2, SULT1A2, SUV39H1, SYNC, SYNM, TAF3, TANC2, TARDBP, TARS1, TBC1D13, TBC1D8B, TCN2, TCTA, TEAD2, TEAD4, TENT4B, TFDP2, TFPI, TGFBI, THBS3, THNSL2, THPO, TIAL1, TIFA, TIMP4, TINAGL1, TIRAP, TKFC, TKT, TLL2, TM4SF1, TM7SF2, TMED4, TMEM129, TMEM175, TMEM33, TMEM63A, TMEM8B, TMOD2, TMPRSS5, TNFAIP3, TNFRSF10A, TNFRSF10B, TNFRSF12A, TNFSF10, TNPO1, TNRC6B, TNS1, TNS2, TOP1, TPCN2, TPPP3, TRAF1, TRAIP, TRIM22, TRIM25, TRIM47, TRIM5, TRIM52, TRIM54, TRIP10, TRPC5, TRPM7, TRPV6, TST, TTBK2, TTC21A, TTLL9, TTYH1, TUBGCP4, TUBGCP5, TXLNG, TXNIP, TXNRD1, TYMS, TYW3, UACA, UBA7, UBXN7, UCP2, UEVLD, UHRF2, UPP2, USH1C, VCAM1, VEGFA, VGF, VPS33B, VWA1, WAC, WASL, WDR33, WDR73, WIF1, WIPF3, WNT6, WNT7B, WWTR1, XAF1, XIAP, XPO1, XPO6, XRCC3, XRN1, XRRA1, YBX3, YIF1A, YOD1, ZBED3, ZBTB16, ZBTB38, ZC3H12A, ZC3H8, ZFAT, ZFR, ZFR2, ZFX, ZFYVE16, ZKSCAN3, ZMYND15, ZMYND8, ZNF135, ZNF24, ZNF536, ZP3, ZRANB3
